Paper: PMC10288277 (part 2 of 2)
Gene lists read by software from the paper's tables and supplementary files (Rummagene). Names were converted to human gene symbols, whatever the organism studied; row order is not kept.

Column: ADVS-10-2300043-s002.xlsx-632-known_RBPs-List_of_Known_Confirmed_RBPs; ADVS-10-2300043-s002.xlsx-632-known_RBPs-RBDs-List_of_Known_Confirmed_RBPs_and_their_RBDs; ADVS-10-2300043-s002.xlsx-632-known_RBPs-Target_RNA-List_of_Known_Confirmed_RBPs_and_the_corresponding_Binding_Target_Type
Caption: expressed in HEK293 cells, they also co‐localized and formed granular structure resembling P‐bodies (Figure **S7C**)  Supplemental Table 1  Click here for additional data file
Genes (628): AARS1, ABCE1, ABLIM1, ACADVL, ACAT1, ACO2, ACTA1, ACTG1, ACTR3, ACTR8, ADARB1, AGL, AGPAT3, AHCYL2, AKAP1, AKAP13, ALG13, ALYREF, ANKHD1, ANXA2, API5, ARFGEF1, ASCC3, ASPM, ATAD3A, ATP1A1, ATP5F1A, ATP5F1C, ATP6V1G1, ATRN, BABAM2, BHMT, BOD1L1, BTAF1, BTF3, C2CD5, CACYBP, CALD1, CAMK2B, CAPRIN1, CAST, CAT, CAVIN1, CAVIN2, CBX3, CC2D1A, CCDC47, CCDC88A, CCNA2, CCT3, CCT6A, CDC42BPA, CDC5L, CDK11B, CDK5RAP2, CELF1, CELF2, CEP131, CEP250, CFL1, CGGBP1, CHD2, CHD8, CHEK2, CHMP1A, CHMP4B, CHORDC1, CHTF8, CHTOP, CIP2A, CIRBP, CISD1, CLU, CNBP, CNN1, CNN2, CNN3, CNOT12, COG8, CPEB1, CPSF6, CPSF7, CREBRF, CSDE1, CSNK2B, CSRP1, CSRP2, CSTF2T, CTCF, CTNNA1, CTNNB1, CUL2, CYCS, DAZAP1, DAZL, DCTN1, DDR2, DDX17, DDX20, DDX24, DDX27, DDX3X, DDX3Y, DDX46, DDX6, DEK, DES, DGKA, DIAPH3, DIMT1, DIS3L2, DLD, DLST, DNAAF5, DNAJA2, DNAJC2, DNAJC21, DNM1L, DNMBP, DNMT1, DPYSL2, DPYSL5, DSG1, DTYMK, DUS3L, DYNC1I2, DYNC1LI1, DYNC1LI2, DYNLL2, EBNA1BP2, EDF1, EEF1A1, EEF1G, EEF2, EIF2B1, EIF2S1, EIF2S2, EIF3A, EIF3C, EIF3G, EIF3J, EIF4A1, EIF4B, EIF4ENIF1, EIF4G1, EIF4G2, EIF4H, EIF5A, ELAVL1, ELAVL2, ELOA, ENO1, ENSA, EPB41, EPS15L1, ERH, ERO1A, ESRP1, EWSR1, EXOC5, FAU, FHL1, FHL3, FKBP10, FKBP1A, FKBP3, FKBP8, FLNA, FLNB, FLNC, FN1, FUBP1, FUS, FXR1, G3BP1, G3BP2, GAPDH, GCLC, GCLM, GLS, GOSR2, GSTO1, H1-0, H1-10, H1-3, H1-4, H1-5, H2AX, H2AZ1, H2AZ2, H2BC10, H3-3A, H4C15, HADH, HCFC1, HDGF, HDLBP, HELLS, HERC1, HLA-A, HMGA1, HMGB1, HMGB2, HMGB3, HMGN2, HNRNPA1, HNRNPA2B1, HNRNPA3, HNRNPAB, HNRNPC, HNRNPD, HNRNPF, HNRNPH1, HNRNPH3, HNRNPK, HNRNPM, HNRNPU, HP1BP3, HSP90AA1, HSP90B1, HSPA5, HSPA8, HSPA9, HSPD1, HSPE1, HTATSF1, HTT, IDH1, IDH2, IFT54, IGF2BP2, IGF2BP3, IGHMBP2, IK, ILF3, INPPL1, IPO5, IPO7, IQGAP1, ITGA1, ITGA2, ITPR1, JUP, KIF5C, KLF5, KMT2A, KMT2D, KNTC1, KPNA4, KRT2, KRT76, LARP1, LARP7, LDHB, LEPR, LIN28A, LMNA, LMO7, LRCH3, LRP1, LRRFIP1, LRSAM1, LSM14A, LSM14B, LUC7L, LYZ, MACF1, MANF, MAP2, MAP4, MAP7D1, MARCKS, MARCKSL1, MARK2, MATR3, MBD2, MBNL1, MCM4, MCM6, MDH1, MECOM, MECP2, MESD, METTL16, METTL2A, MEX3A, MGA, MLKL, MON2, MORC2, MPRIP, MRPL22, MRPL34, MSN, MT2A, MTBP, MYBBP1A, MYCBP2, MYH10, MYH14, MYH6, MYH9, MYLK, MYO1B, MYO5A, MYO9B, MYT1L, NACA, NASP, NCOR1, NEIL3, NES, NF1, NFXL1, NKTR, NME1, NOC2L, NOP58, NPC1, NPLOC4, NPM1, NUCLEOLIN, NUP107, NUP153, NUP188, NVL, NXN, OASL, OGN, OSBPL2, PA2G4, PABPC1, PABPC1L, PAFAH1B2, PAFAH1B3, PALM2AKAP2, PARD3, PARK7, PARP14, PATJ, PBRM1, PCBP1, PCBP2, PCBP3, PCM1, PDAP1, PDCD5, PDIA6, PDLIM4, PDLIM5, PFDN2, PFN1, PGK1, PGRMC2, PIGW, PITHD1, PKM, PLEC, PLXDC2, PNN, POGLUT1, POGZ, POLR1D, POR, PPIA, PPIB, PPID, PPIF, PPP1R12A, PPP2R5E, PRDX1, PRDX6, PRKDC, PRMT1, PRPF8, PRSS1, PSIP1, PSMA4, PSMB2, PSMB3, PSMC1, PSMD6, PTBP2, PTBP3, PTPN13, PURG, PYCR2, R3HCC1, R3HDM1, RAN, RANBP1, RANBP2, RBBP6, RBM14, RBM25, RBM26, RBM28, RBM38, RBM7, RBMX, RBPMS2, RDX, REPIN1, RETREG3, RHOA, RILPL1, RNF213, RNF40, RNPC3, RP9, RPGR, RPL10, RPL10A, RPL12, RPL13, RPL13A, RPL14, RPL15, RPL17, RPL18, RPL18A, RPL19, RPL21, RPL22, RPL23, RPL24, RPL26, RPL27, RPL27A, RPL28, RPL3, RPL31, RPL32, RPL34, RPL36, RPL36A, RPL37A, RPL38, RPL39, RPL4, RPL5, RPL6, RPL7, RPL8, RPLP1, RPLP2, RPN2, RPS10, RPS11, RPS14, RPS15, RPS16, RPS17, RPS18, RPS19, RPS2, RPS20, RPS25, RPS26, RPS27, RPS28, RPS29, RPS3, RPS3A, RPS4X, RPS5, RPS8, RPS9, RPSA, RRBP1, RRP12, RRP8, RTF2, S100A16, S100A4, S100A9, SAFB2, SARNP, SARS1, SCAPER, SCFD1, SCRIB, SCYL1, SDR39U1, SEC61B, SEC62, SELENBP1, SEPTIN11, SEPTIN7, SERBP1, SERPINB1, SERPINB6, SERPINH1, SET, SETD2, SF1, SF3A1, SF3B6, SFN, SFPQ, SINHCAF, SIRAL1, SKP1, SLAIN2, SLC25A24, SLC25A5, SLC3A2, SLC4A1AP, SMC1A, SMC4, SMG8, SNRPA, SNRPB, SNRPB2, SNW1, SPAG9, SPECC1L, SPG21, SPTAN1, SPTBN1, SRP72, SRRM2, SRSF1, SRSF10, SRSF3, SRSF7, SSB, SSRP1, ST13, STARD3NL, STARD9, STAT1, STAT6, STMN1, STX7, STXBP1, SUB1, SUGP2, SUMO3, SUN1, SUPT16H, SUSD5, SWAP70, SYMPK, SYNCRIP, SYNE2, TAF6, TAGLN, TAGLN2, TARDBP, TCEA1, TCERG1, TES, TEX30, THOC1, THOP1, TIAL1, TJP1, TLN1, TMA7, TMCO1, TMEM263, TMPO, TMSB4X, TNRC6A, TOE1, TOP2B, TPI1, TPPP3, TPT1, TRA2A, TRRAP, TSPO, TTK, TTN, TUBA1C, TUBB, TUBB4B, TUBGCP5, U2SURP, UBA1, UBAP2L, UBE2D3, UBE2K, UBE2L3, UBE2N, UBE2O, UBE2V1, UBE3A, UBE4A, UBR2, UBR4, UHRF1, UPF2, URB1, URI1, USP3, USP47, UTRN, VARS2, VASP, VAV2, VCL, VDAC2, VIM, VPS4B, WASF2, WDFY3, WDR36, WDR5, XIRP1, XRN2, YARS1, YBX1, YBX2, YBX3, YWHAZ, ZC3H11A, ZC3H13, ZC3H7B, ZFHX4, ZNF106, ZNF346, ZNF462, ZNF668, ZNF687, ZRANB2, ZRSR2

Column: ADVS-10-2300043-s002.xlsx-764-unknown_RBPs-List_of_the_Unknown_RBPs_that_are_not_present_in_the_RBPbase
Caption: expressed in HEK293 cells, they also co‐localized and formed granular structure resembling P‐bodies (Figure **S7C**)  Supplemental Table 1  Click here for additional data file
Genes (698): AARD, ABCA8, ABCA9, ABCC10, ABCC6, ABCC8, ABCG1, ABHD18, ACBD6, ACCSL, ADAM12, ADAM29, ADAMTS4, ADGRL3, ADH4, AFAP1, AFF3, AGA, AGRP, AGXT2, AK5, AK8, AK9, ALB, ALDH1A3, ALG5, ALX1, AMD1, AMH, AMOT, AMPD3, ANK2, ANKIB1, ANKMY1, ANKRD11, ANKRD26, ANKRD55, ANKUB1, ANO8, ANPEP, AOX1, AP1M1, AP4B1, APOA1, AQP8, AR, AREL1, ARHGAP10, ARHGAP20, ARHGAP31, ARHGAP5, ARHGAP6, ARHGEF19, ARK2C, ARL9, ARNT2, ARPIN, ARVCF, ASB2, ASH1L, ASXL3, ATAD5, ATN1, ATP13A2, ATP2A3, ATP2B2, ATP5IF1, ATP7A, ATXN7L1, AXDND1, BCAR1, BCL2L1, BDNF, BGN, BIN2, BRCA2, BTBD9, CACNA1A, CACNA1D, CADPS, CALB2, CALCOCO2, CAMK1G, CAMSAP1, CAPN6, CASP8AP2, CASR, CCDC15, CCDC171, CCDC172, CCDC175, CCDC177, CCDC18, CCDC180, CCDC186, CCDC70, CCL17, CD53, CDC50A, CDHR3, CDK19, CDKL3, CDYL2, CEACAM20, CEBPB, CEBPG, CEP162, CEP41, CEP57, CFAP144, CFAP43, CFAP52, CFAP57, CFAP69, CFAP74, CFTR, CHCHD7, CHDH, CHFR, CHIA, CHMP5, CHRD, CIAO2B, CLEC2D, CLIC5, CLOCK, CMYA5, CNGB1, CNKSR1, CNNM2, CNTLN, CNTNAP4, COL13A1, COL1A2, COL6A2, COL6A3, COL6A6, COMTD1, COQ2, CORO2B, CPAP, CRIPT, CROCC2, CSF1, CSN1S1, CUL5, CUX2, CXXC1, CXXC4, CYP1A1, CYSLTR2, DAAM2, DCAF12L2, DCXR, DDIAS, DENND6B, DHX32, DIP2C, DIPK1C, DLG5, DLGAP4, DMAP1, DMD, DNAAF2, DNAAF9, DNAH10, DNAH3, DNAH8, DNAH9, DNAI3, DNAJC24, DNTT, DNTTIP1, DOCK2, DPY30, DRC11L, DRC3, DSEL, DYNLRB1, EDN3, EFCAB12, EFCAB13, EFCAB8, EFHD1, EGR2, EGR4, EHD2, EIF4E1B, ELF3, EML6, EPHA5, EPHA7, EPHX3, EPS8, ERC2, ERCC6L2, ERICH3, ESCO1, ESPN, EVI5, FAABTP, FAM184A, FAM227B, FAM3C, FAM47A, FAM76B, FARP1, FAT1, FBXW12, FCGBP, FCMR, FILIP1, FKBPL, FMN1, FMN2, FMNL1, FNDC1, FOXR2, FRMD4A, FRMPD1, FRZB, FTL, FYN, G2E3, GABARAP, GABRA2, GABRB1, GABRG2, GALR3, GARIN2, GARIN3, GAS2L3, GATB, GCHFR, GFAP, GIN1, GINS3, GLCCI1, GLRX, GLS2, GLT8D2, GNAL, GNAZ, GPR158, GPR50, GPR65, GRIK4, GSAP, GSDMC, H2AJ, H2BC21, H2BC26, HAPLN2, HAPLN3, HAS1, HAUS1, HAUS7, HBG2, HDGFL3, HLA-G, HMGA2, HPS4, IFI27, IGFBP7, IKZF4, IL21, IMMP2L, INCA1, ING1, INPP5J, INTS14, INTU, IPPK, IQSEC1, IRF9, IRGM, ITGAL, ITGAX, ITGB6, JMJD1C, KCNAB3, KCNJ13, KCNMA1, KCNQ3, KCTD16, KDM7A, KIF17, KIF1A, KIF24, KIF27, KIF6, KIF9, KIR3DL3, KIRREL1, KLHL12, KLHL18, KLHL25, KNDC1, KNL1, KRCC1, KRT10, KRT16, KRT5, KRT79, KRT80, KRTAP4-5, LAMA1, LEMD1, LHFPL2, LIN54, LMAN1L, LMBR1, LMCD1, LMX1B, LOC112694756, LONRF2, LRFN5, LRIG1, LRP6, LRRC37B, LRRC8D, LRRD1, LTBP1, LYPD1, LYRM2, MADD, MAGEA8, MALRD1, MAMDC2, MAML2, MAN1A1, MAP3K15, MAP4K1, MAP4K3, MAP6, MAP7D2, MARK1, MAST3, MCF2, MCM9, MCTP1, MDGA1, MDK, MED12L, MEFV, MEGF6, METTL13, MFAP3L, MGAT3, MICU2, MINDY1, MIOX, MISP3, MLH3, MOBP, MOGAT1, MOSPD2, MPP3, MROH1, MTMR6, MTUS1, MUC1, MYC, MYH11, MYH7B, MYL6B, MYO7A, MYRIP, MYZAP, NAIP, NAP1L2, NAV2, NBEA, NCF2, NCOA7, NDST4, NDUFAF1, NEB, NEDD8, NKAPL, NKPD1, NLGN4X, NLK, NLRP12, NLRP14, NLRP3, NLRP5, NOTCH3, NOXO1, NPAT, NPC2, NPTXR, NR0B2, NRIP1, NSD3, NT5C1B, NTRK2, NUP62, ODAPH, ODF4, OR10W1, OR2W3, OR4C15, OR4C5, OR56A3, OR5AN1, OR5P2, OR5W2, OSBPL1A, OTOG, P3H3, P4HA3, PADI6, PALMD, PAM, PAPPA2, PATE1, PATE3, PATL2, PAX7, PCDHAC1, PCDHB16, PCDHB2, PCLO, PCNX2, PCNX3, PDC, PDE7B, PDGFRB, PDHX, PDK4, PDZD2, PET117, PFKFB1, PGAM2, PGM5, PHACTR1, PHACTR3, PHF2, PHF24, PHLDB3, PHLPP2, PHOX2A, PHYHIPL, PHYKPL, PIERCE2, PIEZO2, PIGZ, PIK3CD, PINLYP, PITPNM1, PKD2L2, PKDREJ, PLA2G2F, PLA2G4C, PLAGL1, PLEKHH3, PNLIPRP2, PNMA1, POM121L2, POSTN, PPEF2, PPM1L, PRAME, PRDM10, PRDM16, PRODH, PSMC3IP, PTP4A1, PTP4A2, PTPN14, PTPRA, PUS3, PZP, QSER1, RAB11FIP2, RAB23, RAB25, RAD51C, RALGDS, RASGEF1B, RASIP1, RBBP8, RBCK1, RBM46, RCAN1, RCOR2, RFWD3, RGL1, RGS1, RGS22, RHBDF1, RIMBP3, RIPK4, RNF150, RNF17, RNF181, RNF225, RPAP3, RPS6KL1, RRAD, RRAGB, RSBN1L, RTL8C, RYR1, SAA1, SAG, SALL3, SALL4, SAMD7, SAP130, SBSPON, SCAI, SCML2, SCML4, SCN11A, SCN5A, SDHAF4, SDK2, SEC31B, SELENOK, SEMA4A, SERF2, SERINC2, SERPINA3, SERPINC1, SH2B2, SHISA9, SIGLEC15, SIK2, SLC16A9, SLC17A1, SLC22A14, SLC22A17, SLC22A25, SLC22A5, SLC22A7, SLC25A21, SLC25A45, SLC26A5, SLC30A10, SLC34A2, SLC34A3, SLC38A9, SMIM31, SMR3B, SMURF2, SNCB, SNRNP48, SNX13, SNX29, SORBS3, SOX15, SP1, SPARCL1, SPC25, SPEF2, SPEG, SPIN1, SPMIP10, SPMIP8, SPO11, SPPL2B, SPTB, SRPX2, SSX1, SSX2IP, ST3GAL4, ST7, STAT5A, STK31, STK35, STMN2, STX17, SULT1C2, SULT4A1, SUPT3H, SV2C, SVBP, SVOP, SYCE2, SYN3, SYNGAP1, SYNGR3, SYNM, SYT14, TADA2A, TAF4B, TAFA2, TANC2, TBC1D17, TBCC, TCF3, TCFL5, TCHP, TCP11, TCP11L2, TDRD12, TDRD6, TEK, TEX35, TGFB3, TGFBI, TJAP1, TKTL2, TMC2, TMC8, TMCC3, TMEM198, TMEM200B, TMPRSS2, TNFAIP3, TNXB, TRAIP, TRIM35, TRIM40, TRIM5, TRPC4AP, TRPM5, TRPM8, TSHZ1, TSPEAR, TTC21B, TTC39B, TTLL3, TTLL6, UBTFL1, ULK3, ULK4, UNC5C, UNC79, URGCP, USP25, USP4, VAX2, VCAN, VN1R1, VPREB1, VPS41, VPS50, VSNL1, WASHC1, WBP1, WBP2, WDR47, WDR64, WDR86, WDR97, WIPI1, WNK3, WNT7B, WRN, WSCD2, WWTR1, XCR1, XDH, XIRP2, ZAR1, ZAR1L, ZBTB18, ZBTB20, ZBTB6, ZFP30, ZFP37, ZFP92, ZGRF1, ZMIZ2, ZMYM5, ZNF184, ZNF213, ZNF248, ZNF260, ZNF267, ZNF274, ZNF354A, ZNF362, ZNF407, ZNF420, ZNF467, ZNF473, ZNF502, ZNF516, ZNF558, ZNF560, ZNF605, ZNF613, ZNF616, ZNF627, ZNF729, ZNF764, ZNF770, ZNF827, ZNF839, ZSCAN12, ZSCAN29, ZSWIM2, ZSWIM9, ZXDB

Column: ADVS-10-2300043-s002.xlsx-Oocyte_RBPs_peptides_2-List_of_RBPs_with_peptides_2
Caption: expressed in HEK293 cells, they also co‐localized and formed granular structure resembling P‐bodies (Figure **S7C**)  Supplemental Table 1  Click here for additional data file
Genes (244): ACTG1, AKAP1, ALB, ALG13, ANXA2, ATP1A1, ATP5F1A, ATP5F1C, ATP6V1G1, BTF3, CALD1, CAPRIN1, CAVIN1, CAVIN2, CCT3, CELF1, CELF2, CFL1, CGGBP1, CHD8, CHMP1A, CHMP4B, CHTOP, CNBP, CNN2, CPEB1, CSDE1, CSRP1, CSRP2, CTNNA1, CYCS, DAZL, DDX17, DDX3X, DDX6, DNAI3, DNMT1, DRC3, EDF1, EEF1A1, EEF2, EHD2, EIF2S2, EIF3C, EIF4A1, EIF4ENIF1, EIF4H, EIF5A, ELAVL1, ELAVL2, ENO1, ENSA, ESRP1, EWSR1, FKBP3, FLNA, FLNB, FLNC, FUBP1, FUS, FXR1, G3BP2, GAPDH, H1-0, H1-3, H1-4, H1-5, H2AJ, H2AX, H2AZ1, H2AZ2, H2BC21, H2BC4, H3-3A, H4C1, HCFC1, HDGF, HDGFL3, HMGA1, HMGB1, HMGB2, HMGB3, HMGN2, HNRNPA1, HNRNPA2B1, HNRNPA3, HNRNPC, HNRNPF, HNRNPH1, HNRNPK, HNRNPM, HNRNPU, HSP90AA1, HSPA5, HSPA8, HSPA9, HSPD1, HSPE1, IGF2BP2, IGF2BP3, IK, ILF3, IQGAP1, KRT10, KRT16, KRT2, KRT5, KRT76, KRT79, LDHB, LIN28A, LMO7, LRRFIP1, LSM14A, LSM14B, MAP2, MAP4, MAP7D1, MARCKSL1, MATR3, MBNL1, MDH1, MECP2, MIOX, MSN, MYH11, MYH9, NACA, NAV2, NPM1, NUCLEOLIN, PA2G4, PABPC1, PABPC1L, PADI6, PAFAH1B3, PARK7, PATL2, PAX7, PCBP1, PCBP2, PDAP1, PDCD5, PFN1, PGAM2, PGK1, PKM, PPIA, PPIB, PPP1R12A, PRDX1, PRKDC, PSIP1, PTBP2, RAN, RBM14, RBM38, RBMX, RBPMS2, RDX, RPL12, RPL13, RPL17, RPL18, RPL18A, RPL19, RPL21, RPL22, RPL23, RPL24, RPL26, RPL27, RPL28, RPL3, RPL31, RPL32, RPL34, RPL36, RPL36A, RPL37A, RPL39, RPL4, RPL5, RPL7, RPL8, RPS10, RPS11, RPS14, RPS15, RPS17, RPS19, RPS2, RPS20, RPS25, RPS28, RPS4X, RPS5, RPS8, SALL3, SARNP, SERBP1, SERF2, SF1, SFN, SFPQ, SLC25A5, SNRPA, SORBS3, SPECC1L, SPTAN1, SRSF1, SRSF3, SRSF7, SSRP1, STMN1, SUB1, SYNCRIP, SYNE2, TAGLN, TAGLN2, TARDBP, TCEA1, TIAL1, TJP1, TLN1, TMA7, TPI1, TPT1, TTC21B, TTN, TUBA1C, TUBB, TUBB4B, UHRF1, VCL, VIM, VPS4B, YBX1, YBX2, YBX3, YWHAZ, ZAR1, ZAR1L, ZC3H13

Column: ADVS-10-2300043-s002.xlsx-228_known_RBPs_peptides_2-List_of_Known_Confirmed_RBPs_with_peptides_2
Caption: expressed in HEK293 cells, they also co‐localized and formed granular structure resembling P‐bodies (Figure **S7C**)  Supplemental Table 1  Click here for additional data file
Genes (223): ACTG1, AKAP1, ALG13, ALYREF, ANXA2, ATP1A1, ATP5F1A, ATP5F1C, ATP6V1G1, BTF3, CALD1, CAPRIN1, CAVIN1, CAVIN2, CCT3, CELF1, CELF2, CFL1, CGGBP1, CHD8, CHMP1A, CHMP4B, CHTOP, CNBP, CNN2, CPEB1, CSDE1, CSRP1, CSRP2, CTNNA1, CYCS, DAZL, DDX17, DDX3X, DDX6, DNMT1, EDF1, EEF1A1, EEF2, EIF2S2, EIF3C, EIF4A1, EIF4ENIF1, EIF4H, EIF5A, ELAVL1, ELAVL2, ENO1, ENSA, ESRP1, EWSR1, FKBP3, FLNA, FLNB, FLNC, FUBP1, FUS, FXR1, G3BP2, GAPDH, H1-0, H1-3, H1-4, H1-5, H2AX, H2AZ1, H2AZ2, H2BC4, H3-3A, H4C1, HCFC1, HDGF, HMGA1, HMGB1, HMGB2, HMGB3, HMGN2, HNRNPA1, HNRNPA2B1, HNRNPA3, HNRNPC, HNRNPF, HNRNPH1, HNRNPK, HNRNPM, HNRNPU, HSP90AA1, HSPA5, HSPA8, HSPA9, HSPD1, HSPE1, IGF2BP2, IGF2BP3, IK, ILF3, IQGAP1, KRT2, KRT76, LDHB, LIN28A, LMO7, LRRFIP1, LSM14A, LSM14B, MAP2, MAP4, MAP7D1, MARCKSL1, MATR3, MBNL1, MDH1, MECP2, MSN, MYH9, NACA, NPM1, NUCLEOLIN, PA2G4, PABPC1, PABPC1L, PAFAH1B3, PARK7, PCBP1, PCBP2, PDAP1, PDCD5, PFN1, PGK1, PKM, PPIA, PPIB, PPP1R12A, PRDX1, PRKDC, PSIP1, PTBP2, RAN, RBM14, RBM38, RBMX, RBPMS2, RDX, RPL12, RPL13, RPL17, RPL18, RPL18A, RPL19, RPL21, RPL22, RPL23, RPL24, RPL26, RPL27, RPL28, RPL3, RPL31, RPL32, RPL34, RPL36, RPL36A, RPL37A, RPL39, RPL4, RPL5, RPL6, RPL7, RPL8, RPS10, RPS11, RPS14, RPS15, RPS17, RPS18, RPS19, RPS2, RPS20, RPS25, RPS28, RPS4X, RPS5, RPS8, SARNP, SERBP1, SF1, SFN, SFPQ, SLC25A5, SNRPA, SPECC1L, SPTAN1, SRSF1, SRSF3, SRSF7, SSRP1, STMN1, SUB1, SYNCRIP, SYNE2, TAGLN, TAGLN2, TARDBP, TCEA1, TIAL1, TJP1, TLN1, TMA7, TPI1, TPT1, TTN, TUBA1C, TUBB, TUBB4B, UHRF1, VCL, VIM, VPS4B, YBX1, YBX2, YBX3, YWHAZ, ZC3H13

Column: ADVS-10-2300043-s006.pdf-1-Name_of_the
Caption: pull down mRNA‐bound RBPs in live oocytes for subsequent quantitative mass spectrometry (MS) (Figure **S1A,B**)  Supporting Information  Click here for additional data file
Genes (27): BMP15, BTG4, CKS2, CNOT6L, CPEB1, DAZL, DDX6, DICER1, ELAVL2, ESRP1, FBXO43, FGF8, GDF9, GPR3, IGF2BP2, IL7, KIT, LSM14B, MARF1, MOS, OOSP1, PATL2, PDE3A, RSPO2, WEE2, YBX2, ZAR1

Column: ADVS-10-2300043-s006.pdf-2-Unnamed_1
Caption: pull down mRNA‐bound RBPs in live oocytes for subsequent quantitative mass spectrometry (MS) (Figure **S1A,B**)  Supporting Information  Click here for additional data file
Genes (14): BNC2, CTCF, DPPA3, FOXO3, HELLS, HIRA, NOBOX, NPM2, OOEP, PADI6, TLE6, TRIM28, UHRF1, ZBED3

Column: ADVS-10-2300043-s009.xlsx-IP-1-Dataset_S6_List_of_the_LSM14B-interacting_proteins_identified_by_IP-MS_Replicate_1
Caption: Supplemental Table 6  Click here for additional data file
Genes (166): ABCA6, ABL1, ABRAXAS2, ACAD11, ACOX3, ACTN1, AKAP1, ALDH2, ALG13, AP1M1, AP1S1, ASPSCR1, ASTL, ATP5PB, BAZ1B, BIN2, BRCA2, CAMK2G, CAPRIN2, CCT2, CDC42BPA, CENPL, CFAP45, CFAP69, CMAS, COPS4, COPS6, CPEB1, CPSF1, CSDE1, DDX18, DDX6, DHX9, DLEC1, DNAH14, DNAJA1, DNAJA2, DNAJA4, DNAJB6, DNMT1, DPPA3, DYNC1H1, DYNC1LI1, EDC4, EIF3H, EIF3K, EIF4A2, EIF4E1B, EIF4ENIF1, EIF4G3, ELAVL1, ELAVL2, ESRP1, EXOC5, FANCM, FGD2, FIP1L1, FLAD1, FMNL3, FMR1, FSCN3, FXR1, FXR2, G3BP2, GDPD1, GKAP1, GSTP1, HNRNPA3, HNRNPF, HNRNPH1, HNRNPM, HSP90AA1, HSP90AB1, IFI44, IGF2BP2, IGF2BP3, IMPDH1, KATNAL2, KLHL13, KLHL2, LARP4B, LARP6, LDHB, LSM14A, LSM14B, MATN2, MTMR14, NLRP14, NLRP5, NOX4, NUDT5, PABPC1, PABPC1L, PABPC4, PATL2, PCBP1, PCBP2, PGS1, PI4KB, PICALM, PKP1, PLA2G4C, PLAAT3, PNPO, PRDX1, PTBP2, PTBP3, PTPN18, RALGPS1, RAP1GAP, RBM38, RBPMS2, RHOT2, RPL10A, RPL13, RPL13A, RPL14, RPL15, RPL18, RPL19, RPL24, RPL28, RPL3, RPL35, RPL7, RPL8, RPL9, RPLP0, RPS3A, RPS8, RPS9, SDCBP2, SECISBP2L, SESN3, SFXN2, SGK1, SLC25A31, SLC25A5, SNW1, SPAG9, SPATA2L, SPIN1, STMN2, SUDS3, SYNCRIP, SYT12, TARDBP, TES, TFAM, TMEM200B, TPCN2, TUBB2B, UHRF1, UPF1, URB2, UTS2R, VCP, WNT7A, YBX2, YBX3, YTHDF2, ZAR1, ZAR1L, ZBTB6, ZBTB7C, ZSCAN20

Column: ADVS-10-2300043-s009.xlsx-IP-2-Dataset_S6_List_of_the_LSM14B-interacting_proteins_identified_by_IP-MS_Replicate_2
Caption: Supplemental Table 6  Click here for additional data file
Genes (146): ABCF3, ABHD6, ACAD11, ACTG1, ACTN4, ANKRD34A, AP1M1, ASPSCR1, ASTL, ATP6V0A1, C4B, CAMK2G, CAPRIN2, CCR5, CELF1, CNOT11, CPEB1, CSDE1, DDX3X, DDX3Y, DDX6, DNAH12, DNMT1, DOT1L, DPPA3, DTX2, DYNC1H1, DYNC1I2, DYNLL2, EEF1A1, EIF4A2, EIF4E1B, EIF4ENIF1, EIF4G3, EIF5A, ELAVL1, ELAVL2, ESRP1, FGD2, FIP1L1, FMR1, FXR1, FXR2, G3BP2, GCFC2, GKAP1, GLIS1, GPR12, H4C1, HNRNPA1, HNRNPA3, HNRNPF, HNRNPH1, HSP90AB1, HSPA8, HTRA1, IGF2BP2, IGF2BP3, KDM2B, KLHDC10, LARP4B, LRPPRC, LSM14A, LSM14B, LSM4, MARF1, METTL3, MLLT3, MYL12A, MYO3A, NEK3, NLRP14, NWD2, OOEP, PABPC1, PABPC1L, PADI6, PANK2, PATL2, PCBP1, PCBP2, PGS1, PRDX4, RALGPS1, RBM10, RBMS2, RBPMS2, RENBP, RPL10, RPL13, RPL14, RPL18, RPL24, RPL28, RPL3, RPL30, RPL34, RPL4, RPL7, RPL8, RPLP0, RPS11, RPS13, RPS14, RPS16, RPS18, RPS19, RPS25, RPS3A, RPS4X, RPS5, RPS8, SAP18, SERBP1, SLC30A3, SLC6A8, SPAG9, SPATA24, SPIN1, SRP68, SRSF3, SSB, ST6GALNAC4, STAU1, STAU2, SYNCRIP, TARDBP, TDRKH, TLE6, TRPM8, TUBB2B, TUBB4B, TXNDC8, UBAP2, UHRF1, UNC13C, UPF1, UTS2R, VCP, XRRA1, YBX1, YBX2, YBX3, ZAR1, ZAR1L, ZNF483
